Paper: PMC5855690
Source: Rummagene, which extracts columns of genes from supplementary tables. Genes are given as human symbols even where the study used another organism, and not in the table's order.

Column: ijms-19-00468.nxml--Receptor
Caption: and murine chemokines with GPCRs reported to be expressed on neutrophils are shown in **Table 1**  Chemokine receptors expressed on neutrophils and their human and murine ligands 1CXCR1CXCR2CXCR3CXCR4CCR1CCR2CCR3CCR5ACKR2
Genes (9): ACKR2, CCR1, CCR2, CCR3, CCR5, CXCR1, CXCR2, CXCR3, CXCR4
